Source: Rummagene, which extracts columns of genes from supplementary tables. Genes are given as human symbols even where the study used another organism, and not in the table's order.

Genes (7): SLC4A2 SLC2A1 ADRA2A PTGER3 LEPR LEP SLC8A1
Column: pone.0006034.s004.xls-Sheet1-Unnamed_2
Caption: rs11195419 were found to be marginally associated with BP traits with P values<0.1 ( **Table S4**)  Association results with SNPs entering replication in KORA S4. Results of regression analyses with age and sex as covariates.(0.01 MB XLS)  Click here for additional data file

Paper: PMC2699027
